Source: Rummagene, which extracts columns of genes from supplementary tables. Genes are given as human symbols even where the study used another organism, and not in the table's order.

Genes (8): C2, TBL1XR1, C6, C3, NUCLEOLIN, C4A, C5, BBS9
Column: au3c00649_si_002.pdf-4-C17

Paper: PMC10900209
